Paper: PMC12838304 (part 2 of 2)
Gene lists read by software from the paper's tables and supplementary files (Rummagene). Names were converted to human gene symbols, whatever the organism studied; row order is not kept.

Column: media-2.xlsx-Table_S9-Unnamed_1
Genes (1735): A1BG, AARSD1, ABCA2, ABHD17A, ABHD17B, ABHD17C, ABI3, ABLIM2, ACAA2, ACADVL, ACAP1, ACIN1, ACO1, ACSL1, ACSL6, ACTB, ACTG1, ACTL10, ACVR2B, ADAM10, ADAM22, ADAM8, ADAR, ADARB1, ADGRG5, ADHFE1, ADISSP, ADK, ADRB2, AEN, AFF1, AFF4, AGRN, AHNAK, AIM2, AIMP1, AK1, AK2, AKAP10, AKAP7, AKIRIN1, AKNA, AKR7A2, AKT2, AKTIP, ALDH18A1, ALKBH7, ALOX5AP, ALYREF, AMPD3, AMZ2, ANAPC15, ANAPC2, ANKFY1, ANKH, ANKHD1, ANKIB1, ANKRD12, ANKRD17, ANTKMT, ANXA1, ANXA2, ANXA2R, ANXA6, AOAH, AP1S2, AP3M2, APBA2, APBB1IP, APH1A, APLP2, APOBEC3G, APOBR, APOL1, APOL2, APOL6, APRT, APTX, AQP3, ARAP2, ARF1, ARFGAP2, ARHGAP26, ARHGAP30, ARHGAP31, ARHGAP35, ARHGAP4, ARHGAP9, ARHGDIB, ARHGEF28, ARHGEF3, ARID4B, ARID5A, ARID5B, ARK2N, ARL4C, ARL6IP4, ARL6IP5, ARL6IP6, ARLN, ARPC2, ARRB1, ARRB2, ARSG, ASB2, ASCL2, ASNS, ASTN2, ATF4, ATF7IP2, ATP10D, ATP1B1, ATP2B1, ATP2B4, ATP5F1E, ATP5MG, ATP5PB, ATP5PF, ATP6V0C, ATP6V0E1, ATP8A1, ATP8B4, ATRIP, ATXN7L1, AUH, AUTS2, AZI2, B2M, B3GAT3, B4GALT1, B4GALT5, BACC1, BAG1, BAX, BAZ1B, BBX, BCCIP, BCL2L11, BCL7C, BCR, BDP1, BIN1, BIN2, BLOC1S2, BLOC1S4, BMPR2, BNC2, BORCS7, BPTF, BRCA2, BRD2, BRD4, BRD7, BST2, BTF3, BTG1, BTN3A1, BTN3A2, BTN3A3, BUD31, BZW1, C11orf21, C11orf58, C11orf68, C12orf42, C12orf57, C12orf75, C15orf40, C18orf32, C19orf25, C1GALT1, C1orf162, C6orf62, C8orf88, C9orf72, CABIN1, CACNA2D4, CALHM2, CALM1, CALR, CAMK1D, CAP1, CAPN2, CAPNS1, CAPRIN1, CAPZA1, CAPZB, CARD16, CARD19, CASP1, CASP2, CASTOR2, CAT, CBLB, CBLL1, CCDC112, CCDC146, CCDC191, CCDC85B, CCL3, CCL3L1, CCL5, CCND3, CCNH, CCNI, CCNK, CCPG1, CCSER2, CCT7, CD164, CD244, CD27, CD2AP, CD2BP2, CD300A, CD38, CD3D, CD3E, CD47, CD48, CD52, CD63, CD68, CD69, CD7, CD70, CD72, CD81, CD82, CD99, CDC14B, CDC25B, CDC5L, CDC73, CDCA4, CDCA7, CDHR2, CDHR3, CDK17, CDKN2AIP, CEBPZ, CEMIP2, CENPB, CENPK, CENPV, CEP126, CEP78, CEP85L, CES1, CFAP97, CFLAR, CHD2, CHD9, CHIC2, CHKB, CHLSN, CHMP1A, CHMP4A, CHMP5, CHPT1, CHST11, CHST12, CHUK, CHURC1, CIMAP1B, CIRBP, CITED4, CKLF, CLDND2, CLEC2B, CLEC2D, CLIC1, CLIC3, CLK3, CLOCK, CLSTN3, CLTB, CLTCL1, CLU, CMC2, CMKLR1, CMPK2, CMTM7, CMTR1, CNBP, CNDP2, CNN2, CNOT6L, CNP, CNPY3, CNR2, COA1, COA6, COMMD6, COPS9, COQ7, CORO1A, CORO1B, CORO2A, CORO7, COTL1, COX17, COX4I1, COX5B, COX6A1, COX7B, COX7C, COX8A, CPEB3, CPNE3, CPNE7, CPT1A, CRBN, CREB3, CREBRF, CRELD2, CRIP1, CRTAM, CRYBG1, CRYBG3, CRYL1, CST7, CSTB, CTCF, CTDSP1, CTPS1, CTSD, CTSF, CTSH, CTSS, CTSW, CTU2, CUEDC1, CWC27, CXCL13, CXCR3, CXCR4, CXXC4, CYCS, CYTH4, CYTIP, DAB1, DAPK2, DCAF11, DCP1A, DDAH2, DDB2, DDHD2, DDIT3, DDX23, DDX24, DDX39A, DDX3X, DDX3Y, DDX5, DDX6, DDX60, DDX60L, DEDD, DEF6, DENND1C, DENND4C, DERL1, DGKZ, DGLUCY, DGUOK, DHRS3, DHRS7, DHX15, DHX36, DHX58, DNAH1, DNAJA1, DNAJC1, DNAJC7, DNMT1, DNPEP, DOK2, DOP1A, DPEP2, DPF2, DPM3, DPYD, DRAP1, DSTN, DTX3L, DUSP5, DYNC1H1, DYNC2H1, DYNLT1, DZANK1, DZIP3, ECE1, ECHDC1, ECHS1, ECPAS, EEF1A1, EEF1B2, EEF1D, EEF1G, EEF2, EEF2K, EEF2KMT, EEIG1, EEIG2, EFHD2, EFNA5, EFTUD2, EHD4, EID1, EIF1, EIF1AY, EIF2AK2, EIF2B3, EIF2S1, EIF2S3, EIF3F, EIF3K, EIF3L, EIF4A1, EIF4A2, EIF4B, EIF4E, EIF4E3, EIF5, EIF5A, ELAPOR1, ELF1, ELF4, ELK4, ELOVL1, ELOVL4, EMC10, EMC6, EMP3, ENDOD1, ENPP3, ENSA, EPC1, EPHA1, EPHA4, EPHX4, EPSTI1, ERAP2, ERCC6, ERG28, ERGIC2, ERH, ERICH3, ERVK3-1, ESYT1, ESYT2, ETHE1, ETNK1, ETS1, ETV2, ETV6, ETV7, EVI2B, EWSR1, EXOC2, EXT1, FAM107B, FAM110A, FAM133B, FAM174A, FAM228B, FAM89B, FANCA, FAR1, FAR2, FASTK, FAU, FBL, FBLN5, FBXO39, FBXO6, FBXO7, FCGR2B, FCGR3A, FCHO1, FCMR, FCRL3, FCRL6, FCRLB, FGFBP2, FGFR1OP2, FGGY, FGR, FKBP4, FKBP5, FKBP8, FLNA, FLOT1, FLOT2, FLYWCH2, FMNL3, FMR1, FN3KRP, FNBP4, FNDC3A, FOXN3, FPGS, FRY, FUS, FXN, FXYD5, FXYD7, FYN, GABARAPL1, GALNT2, GALNT6, GALT, GAPDH, GAS1, GATAD2A, GBP1, GBP2, GBP3, GBP4, GBP5, GCA, GCC2, GIMAP2, GIMAP4, GIMAP5, GIMAP7, GIPR, GK5, GLIPR1, GLIPR2, GMFG, GMPR, GNB2, GNB5, GNG5, GNL1, GOLPH3, GOSR2, GPAA1, GPATCH11, GPATCH8, GPBP1, GPBP1L1, GPD1L, GPI, GPR155, GPR171, GPR174, GPR180, GPR183, GPR65, GPR68, GPRIN3, GPSM3, GPX7, GRK2, GRK6, GSAP, GSDMD, GSS, GTF2B, GTF2F2, GTPBP1, GYPC, GZMA, GZMB, GZMM, H1-10, H1-2, H1-4, H2AC6, H2AJ, H2BC12, H2BC18, H2BC5, H2BC9, H3-3A, H3-3B, H4C8, HABP4, HCST, HDAC9, HDGF, HDGFL2, HEBP1, HELB, HELQ, HELZ2, HENMT1, HERC5, HERC6, HERPUD2, HEXB, HIGD2A, HINT1, HIP1, HIVEP1, HIVEP3, HLA-A, HLA-B, HLA-C, HLA-DMA, HLA-DMB, HLA-DOB, HLA-DPA1, HLA-DPB1, HLA-DQA1, HLA-DQA2, HLA-DQB1, HLA-DRA, HLA-DRB5, HLA-E, HLA-F, HMGB1, HMGN1, HMGN2, HMGN4, HMOX2, HNRNPA1, HNRNPA2B1, HNRNPA3, HNRNPC, HNRNPDL, HNRNPF, HNRNPUL2, HOMER1, HOPX, HPN, HPS3, HS3ST3B1, HSD17B7, HSH2D, HSP90AA1, HSP90AB1, HSPA6, HSPA8, HSPD1, HSPE1, HSPH1, ICAM1, ICAM3, IDH2, IER2, IER5L, IFI16, IFI27, IFI27L2, IFI30, IFI35, IFI44, IFI44L, IFI6, IFIH1, IFIT1, IFIT2, IFIT3, IFIT5, IFITM1, IFITM2, IFITM3, IFNGR1, IFT57, IFT88, IKZF1, IKZF3, IL10RA, IL12RB1, IL15RA, IL16, IL1RAP, IL21R, IL32, IL4R, IL7, IL7R, IMMP2L, IMMT, IMPA1, IMPDH1, IMPG2, INAFM1, INPP4A, INPP5B, INSL6, IPCEF1, IRAK2, IRF1, IRF2, IRF2BPL, IRF3, IRF7, IRF9, ISG15, ISG20, ITCH, ITGA5, ITGA6, ITGAL, ITGB1, ITGB2, ITGB7, ITK, ITM2B, ITM2C, IWS1, JADE2, JAK2, JAK3, JMJD1C, JSRP1, JUNB, KAT2A, KBTBD3, KCMF1, KCNA3, KCNAB2, KCNN4, KDM5D, KDM6A, KDM7A, KHDC4, KIAA0040, KIAA0825, KIAA1958, KIF18A, KIF2A, KIR2DL3, KLF12, KLF2, KLF6, KLHDC1, KLHDC7B, KLHL32, KLHL5, KLRB1, KLRD1, KLRG1, KLRK1, KMT2E, KPNB1, KRT10, L3HYPDH, LAG3, LAIR1, LAIR2, LAMP3, LAP3, LAPTM5, LARP7, LAT, LAX1, LCK, LCLAT1, LCNL1, LDHB, LDLRAD4, LDLRAP1, LETMD1, LFNG, LGALS1, LGALS3BP, LGALS9, LGR6, LIG1, LIME1, LINGO3, LIPA, LLGL2, LMTK2, LNPEP, LPAR6, LPIN2, LRBA, LRRC8C, LSM10, LSM14A, LSP1, LTA4H, LTAP1, LTB, LTBP4, LUC7L3, LY6E, LYRM4, LYSMD2, LYST, M6PR, MACROH2A2, MAD1L1, MAD2L1BP, MAGED1, MAGEF1, MALT1, MAML2, MAML3, MAN2A2, MAN2B1, MAP2K6, MAP3K12, MAP3K6, MAP3K8, MAP4K1, MAPK1IP1L, MASTL, MATK, MBP, MCCC2, MCL1, MCPH1, MDM2, MDP1, ME2, MECP2, MED10, MED8, MEI1, METRN, METTL14, METTL23, METTL6, MFNG, MGAT5, MGST3, MIA3, MIB2, MICA, MICAL1, MICB, MIDN, MIER1, MISP3, MKRN1, MLF1, MLLT10, MNDA, MOB1A, MOB3A, MORC3, MOSPD3, MOV10, MPHOSPH9, MPZL3, MRFAP1, MRPL10, MRPL20, MRPL23, MRPL28, MRPL34, MRPL42, MRPL49, MRPL54, MRPS12, MRPS15, MRPS18B, MRPS18C, MRPS21, MRPS25, MRPS6, MSC, MT-ATP6, MT-ATP8, MT-CO1, MT-CO2, MT-CO3, MT-CYB, MT-ND1, MT-ND2, MT-ND3, MT-ND4, MT-ND4L, MT-ND5, MT-ND6, MT1E, MT1X, MT2A, MVP, MX1, MX2, MXD4, MXRA7, MYADM, MYBL1, MYD88, MYDGF, MYH9, MYL12A, MYL6, MYO1F, MYO1G, MYO3B, MZT2A, MZT2B, N4BP1, N4BP2L2, NAAA, NACA, NAPA, NASP, NAT9, NBEAL2, NBPF20, NCAPH, NCBP2, NCF1, NCOR2, NCR3, NDRG3, NDUFA12, NDUFA2, NDUFAF3, NDUFAF8, NDUFB10, NDUFB3, NEDD9, NEU1, NEXN, NF1, NFATC3, NFE2L2, NFIA, NFKBIA, NGRN, NHERF1, NIBAN1, NICOL1, NLRC3, NLRC5, NLRP1, NME1, NME4, NMI, NMT2, NMUR1, NOC2L, NOL4L, NOL9, NONO, NOP53, NOP58, NOTCH2, NOXA1, NR1H2, NR3C1, NR4A2, NRBF2, NRG2, NRROS, NSD3, NSMCE1, NT5C3A, NUB1, NUCB2, NUP205, NXT1, OAS1, OAS2, OAS3, OASL, OAT, OAZ1, OAZ2, OBI1, OCIAD2, ODF2L, OGA, OGFOD1, OGFR, OGFRL1, OOEP, OR4D1, ORMDL2, ORMDL3, OSBPL7, OSBPL8, OTOF, OTUD7A, OXNAD1, P2RY8, PABPC1, PACS1, PALM2AKAP2, PAM, PAOX, PAPSS1, PAQR8, PARP10, PARP11, PARP12, PARP14, PARP4, PARP8, PARP9, PATL2, PAXX, PBX4, PCED1A, PCED1B, PCF11, PCGF5, PCID2, PCSK5, PDCD10, PDCD4, PDCD6, PDCD6IP, PDIA3, PDLIM1, PDLIM2, PDZD4, PECR, PEF1, PFDN2, PFDN5, PFKFB3, PFN1, PGAM1, PGAP1, PGLYRP2, PHF11, PHPT1, PI4K2B, PIAS1, PIK3CG, PIK3R2, PIM1, PIM2, PIM3, PIP4P2, PITPNC1, PJA2, PLAAT3, PLAAT4, PLCB1, PLCL1, PLEC, PLEK, PLEKHA1, PLEKHA3, PLEKHF1, PLEKHG2, PLEKHG3, PLEKHJ1, PLEKHO1, PLIN3, PLOD3, PLP2, PLSCR1, PLSCR3, PLXNA2, PLXNC1, PLXND1, PMAIP1, PML, PMM1, PNISR, PNP, PNPT1, PNRC1, PNRC2, POLK, POLR2E, POLR2L, POLR3GL, POMP, POU3F1, PPA1, PPIA, PPIL3, PPM1K, PPM1M, PPP1CC, PPP1R13L, PPP1R14B, PPP1R18, PPP2R2B, PPP2R5C, PPP3CA, PPP4R2, PPP5C, PRAG1, PRDX2, PRDX4, PRF1, PRIM2, PRKAG2, PRKCA, PRKCE, PRKCH, PRKD2, PRMT2IP, PRP4K, PRPF38B, PRPF40A, PRR13, PRR14L, PRR5L, PRRC2C, PRSS23, PSD4, PSMA3, PSMA5, PSMA6, PSMB1, PSMB10, PSMB3, PSMB7, PSMB8, PSMB9, PSMC6, PSMD8, PSME1, PSME2, PSME4, PSPC1, PSTPIP1, PSTPIP2, PTGDR, PTGER4, PTGES3, PTMA, PTMS, PTP4A2, PTPN22, PTPN6, PTPRC, PTPRCAP, PTPRE, PTRHD1, PUF60, PXN, PYHIN1, QKI, RAB33A, RAB37, RAB3A, RAB5IF, RAB8A, RABGGTB, RAC2, RACK1, RAD23A, RAD51B, RAD9A, RAI1, RALY, RAN, RANGAP1, RAP1B, RAP1GAP2, RAP1GDS1, RASA3, RASAL3, RASGEF1A, RASGRP2, RASGRP3, RASSF1, RASSF2, RASSF4, RBCK1, RBFA, RBIS, RBL2, RBM3, RBM6, RBPJ, RBX1, RCBTB2, RCN2, RDH10, RECK, REEP6, RELA, RESF1, REXO2, RFC2, RFLNB, RFTN1, RGCC, RGL4, RGS10, RGS14, RGS9, RHEB, RHOC, RHOF, RHOG, RHOU, RIGI, RINL, RLN2, RNF10, RNF114, RNF125, RNF149, RNF167, RNF181, RNF213, RNF31, RNF34, RNF44, RNF5, RNPEPL1, RORA, RPIA, RPL10, RPL10A, RPL11, RPL13, RPL13A, RPL14, RPL15, RPL17, RPL18, RPL18A, RPL19, RPL21, RPL22, RPL23, RPL23A, RPL24, RPL26, RPL27, RPL27A, RPL29, RPL3, RPL30, RPL31, RPL32, RPL34, RPL35, RPL35A, RPL36, RPL36A, RPL37, RPL37A, RPL38, RPL39, RPL4, RPL41, RPL5, RPL6, RPL7, RPL7A, RPL8, RPL9, RPLP0, RPLP1, RPLP2, RPS10, RPS11, RPS12, RPS13, RPS14, RPS15, RPS15A, RPS16, RPS17, RPS18, RPS19, RPS19BP1, RPS2, RPS20, RPS21, RPS23, RPS24, RPS25, RPS26, RPS27, RPS27A, RPS27L, RPS28, RPS29, RPS3, RPS3A, RPS4X, RPS4Y1, RPS5, RPS6, RPS7, RPS8, RPS9, RPSA, RRP7A, RSAD2, RSBN1L, RSF1, RTEL1, RTL6, RTN4, RTP4, RUBCN, RYR1, S100A10, S100A4, S1PR1, S1PR4, SAMD1, SAMD10, SAMD3, SAMD9, SAMD9L, SAMSN1, SAP25, SARAF, SART3, SASH3, SAT1, SCAI, SCAND1, SCARB2, SCLT1, SCML4, SCO2, SCPEP1, SDF2, SDHC, SEC11A, SEC61B, SEC61G, SECISBP2, SELENOI, SELENOM, SELENOW, SEMA4C, SEMA4D, SEPTIN1, SEPTIN6, SEPTIN7, SEPTIN9, SERBP1, SERF2, SESN1, SETX, SF3A2, SF3B2, SF3B6, SGMS1, SGTA, SH2D2A, SH2D3C, SH3BGRL, SH3BGRL3, SH3BP2, SH3BP5, SH3GLB1, SH3YL1, SHFL, SHISA5, SIGIRR, SIPA1, SIT1, SKAP1, SKP1, SLA, SLA2, SLAMF7, SLC11A1, SLC12A6, SLC12A7, SLC14A1, SLC16A6, SLC18B1, SLC1A4, SLC1A5, SLC23A2, SLC25A25, SLC25A28, SLC25A39, SLC25A6, SLC26A11, SLC27A3, SLC2A3, SLC2A4RG, SLC38A5, SLC39A10, SLC39A4, SLC3A2, SLC41A1, SLC4A2, SLC4A4, SLC4A7, SLC5A3, SLCO3A1, SLCO4C1, SLF1, SLF2, SLFN12L, SLFN5, SLTM, SLU7, SLX9, SMAGP, SMARCD1, SMCHD1, SMDT1, SMG6, SMKR1, SNRNP40, SNRPB, SNRPD1, SNRPD2, SNRPF, SNRPG, SNTA1, SNU13, SNW1, SNX6, SOCS1, SOD2, SORL1, SP100, SP110, SP140, SPAG1, SPAG16, SPATA13, SPATS2L, SPECC1, SPECC1L, SPG11, SPN, SPOCK2, SPOP, SPPL2A, SPTLC2, SQOR, SQSTM1, SREBF2, SRFBP1, SRGAP2C, SRP14, SRP54, SRRM2, SRSF10, SRSF8, SSBP2, SSBP4, SSR2, SSR4, SSU72, ST13, ST6GAL1, ST7, ST8SIA1, ST8SIA4, ST8SIA6, STAMBP, STARD3NL, STAT1, STAT2, STAU1, STING1, STK17A, STK39, STMN3, STN1, STOM, STRN3, STT3A, STX17, SUB1, SUMF1, SUMO1, SUMO2, SUN2, SUPT4H1, SUPT5H, SUSD1, SUV39H2, SYCE1L, SYNE2, SYNE3, SYNGR2, SYNM, SYPL1, SYTL1, SZRD1, TAF1D, TAF7, TAF9B, TAFA1, TAGAP, TAGLN2, TANK, TAOK2, TAP1, TAP2, TARBP1, TASOR2, TBC1D1, TBC1D10C, TBC1D16, TBC1D2B, TBCB, TBCC, TBCD, TBK1, TC2N, TCEANC2, TCERG1, TCF7, TCF7L2, TDRD3, TDRD7, TECR, TENT5A, TERF2IP, TES, TGFB1, TGFBR1, TGFBR3, THEM4, THEMIS, THRAP3, TIMP1, TINF2, TIPARP, TIPE2, TKT, TLE5, TLR3, TMA7, TMBIM6, TMC6, TMC8, TMCO4, TMED10, TMEM120B, TMEM123, TMEM140, TMEM14A, TMEM170A, TMEM191B, TMEM208, TMEM222, TMEM229B, TMEM238, TMEM256, TMEM265, TMEM50A, TMEM59, TMEM60, TMSB10, TMSB4X, TMUB1, TMX1, TMX2, TMX4, TNF, TNFAIP3, TNFAIP8, TNFRSF10A, TNFRSF1A, TNFSF10, TNFSF12, TNFSF13B, TNFSF14, TNFSF4, TNIK, TNK2, TNRC6A, TOGARAM2, TOMM20, TOMM7, TOP1, TOX, TP53I11, TPD52L2, TPGS2, TPI1, TPM4, TPP1, TPRG1, TPST2, TPT1, TRABD2A, TRAF1, TRAF2, TRAF3IP2, TRAF3IP3, TRAFD1, TRAK2, TRANK1, TRAPPC2B, TRAPPC2L, TRAPPC3, TRDMT1, TREX1, TRIM14, TRIM21, TRIM22, TRIM25, TRIM26, TRIM3, TRIM32, TRIM34, TRIM38, TRIM44, TRIM5, TRIM56, TRIM69, TRPV2, TSEN15, TSEN54, TSLIG1, TSPAN32, TSPO, TTC16, TTC32, TTC9, TUBA4A, TUBE1, TUBGCP2, TVP23C, TXN, TXNIP, TXNL4B, TXNRD1, TYMP, UBA52, UBA7, UBALD2, UBASH3A, UBB, UBC, UBE2A, UBE2B, UBE2D3, UBE2E3, UBE2L6, UBE2M, UBE2N, UBE2V2, UBE4A, UBL3, UBR2, UBXN11, UBXN4, UCK1, UCP2, UHRF2, UNC93B1, UNK, UPF1, UPP1, UQCC2, UQCR10, UQCRB, UQCRH, USE1, USF2, USP15, USP18, USP25, USP36, USP42, USP9Y, USPL1, UTRN, UTY, UVRAG, UXS1, UXT, VASH1, VAT1, VCPIP1, VEZF1, VIM, VPS33A, VPS51, VSIR, VWA8, WAC, WAS, WDPCP, WDR54, WDR55, WDR83OS, WHAMM, WHRN, WIPF1, WNT1, WNT5B, XAF1, XBP1, XCL2, XRN1, XYLT1, YBX1, YEATS2, YIPF3, YPEL1, YTHDC1, ZAP70, ZBED11, ZBP1, ZBTB20, ZBTB38, ZC3H15, ZC3HAV1, ZC3HAV1L, ZCCHC2, ZCRB1, ZFP36, ZFP36L2, ZFYVE28, ZMYND8, ZNF107, ZNF142, ZNF185, ZNF24, ZNF276, ZNF318, ZNF350, ZNF365, ZNF486, ZNF506, ZNF524, ZNF575, ZNF654, ZNF683, ZNF699, ZNF766, ZNF79, ZNF821, ZNF831, ZNFX1, ZNRD2, ZNRF2, ZRANB2, ZWILCH, ZWINT, ZYG11B, ZYX
